Paper: PMC8421482
Gene lists read by software from the paper's tables and supplementary files (Rummagene). Names were converted to human gene symbols, whatever the organism studied; row order is not kept.

Column: 42003_2021_2571_MOESM4_ESM.xlsx-Figure_1b_and_Sup_Fig_1d-KDR_1
Caption: data underlying the graphs and charts presented in the figures are available in the **Supplementary Data**  Supplementary Data 1
Genes (9): SOX1, TBXT, KDR, GAPDH, NANOG, MESP1, TBX20, POU5F1, ISL1

Column: 42003_2021_2571_MOESM4_ESM.xlsx-supplementary_Figure_1c-Unnamed_0
Caption: data underlying the graphs and charts presented in the figures are available in the **Supplementary Data**  Supplementary Data 1
Genes (11): NANOG, POU5F1, DIO3, ISL1, KDR, TBXT, GAPDH, FOXF1, DIO2, MAB21L3, CXCR4

Column: 42003_2021_2571_MOESM4_ESM.xlsx-Figure_2b-Unnamed_0; 42003_2021_2571_MOESM4_ESM.xlsx-Figure_2b-Unnamed_10
Caption: data underlying the graphs and charts presented in the figures are available in the **Supplementary Data**  Supplementary Data 1
Genes (9): JAG1, PECAM1, CDH5, NOTCH4, VEGFA, NFATC1, NPR3, GAPDH, MEF2C

Column: 42003_2021_2571_MOESM4_ESM.xlsx-Figure_2C-Unnamed_0
Caption: data underlying the graphs and charts presented in the figures are available in the **Supplementary Data**  Supplementary Data 1
Genes (12): USE1, SELL, ATF3, CENPX, MAB21L3, CCND1, NR4A2, WNT2, DIO3, ID1, PECAM1, GAPDH

Column: 42003_2021_2571_MOESM4_ESM.xlsx-Figure_3e-H9
Caption: data underlying the graphs and charts presented in the figures are available in the **Supplementary Data**  Supplementary Data 1
Genes (67): ICAM1, NOTCH4, CAV1, WNT2, COL3A1, GSN, DUSP1, TGFB2, JUND, SOX17, NPPA, B2M, DDR1, JUNB, CDH11, NPPB, MVP, FOSB, GJA5, PECAM1, VWF, ENO3, GATA2, TIE1, ATF3, SMAD6, FOS, EGR1, NRP2, VEGFC, CDH5, ENG, SLIT3, ACTC1, ID1, NPR3, NTRK2, SNAI2, FABP3, MEF2C, KLF6, KDR, KLF2, SNAI1, NOTCH3, GATA4, DLL4, COL2A1, DBN1, TBX5, NR2F2, CCN4, EDN1, FLNB, TEK, DKK3, MEST, EMCN, NDP, HAND2, GNS, NOTCH1, KLF9, CXCL2, HEY2, JAG1, ETS2

Column: 42003_2021_2571_MOESM4_ESM.xlsx-Figure_4e-Unnamed_0
Caption: data underlying the graphs and charts presented in the figures are available in the **Supplementary Data**  Supplementary Data 1
Genes (10): NFATC1, PECAM1, GAPDH, CDH11, BMP4, CDH5, CYTL1, MCAM, NECTIN1, HAND2

Column: 42003_2021_2571_MOESM4_ESM.xlsx-Figure_4m-Unnamed_0
Caption: data underlying the graphs and charts presented in the figures are available in the **Supplementary Data**  Supplementary Data 1
Genes (8): ITM2A, GATA5, NR4A2, ID1, TGFB1, GAPDH, HEY2, SELP

Column: 42003_2021_2571_MOESM4_ESM.xlsx-Figure_6g-Unnamed_0
Caption: data underlying the graphs and charts presented in the figures are available in the **Supplementary Data**  Supplementary Data 1
Genes (7): HEY2, ICAM1, NOTCH1, GAPDH, MGP, NOS3, VCAM1

Column: 42003_2021_Article_2571.nxml--Genes
Caption: Green Master Mix (Yeasen, China). The primers used for RT-qPCR are listed in Table **2**  The primers used for qRT-PCR analysisGAPDHNANOGPOU5F1TCXCR4PDGFαPDGFβGATA4VEGFR2SOX1NKX2.5MEF2CISL1FOXF1PECAM1ETV2NFATc1eNOSPOSTNa-SMA/ACTA2CDH5S100A4/FSP1VIMENTINHAND2CXCL12GATA5CD34JAG1MCAMJAG2GJA4HEY2TNNT1IGFBP3FGF13PITX1vWFSMAD6COLIA1TGFbTGFb2CTSKEMCNMESP1EDN1NESNOTCH4DDR1NFATC4TAL1GALDLL4LEFTY1BMP4LDB2FGD5BGN
Genes (47): EMCN, MEF2C, MESP1, NOS3, GATA4, LEFTY1, EDN1, JAG1, CTSK, FGF13, ISL1, BGN, CD34, NES, LDB2, NANOG, PITX1, HAND2, PECAM1, TBXT, SMAD6, FOXF1, TNNT1, NKX2-5, GAPDH, DLL4, POU5F1, KDR, SOX1, NFATC4, GJA4, DDR1, POSTN, MCAM, CXCL12, CXCR4, NOTCH4, ETV2, IGFBP3, CDH5, FGD5, GATA5, JAG2, TAL1, BMP4, GAL, HEY2
